Paper: PMC8125496
Source: Rummagene, which extracts columns of genes from supplementary tables. Genes are given as human symbols even where the study used another organism, and not in the table's order.

Column: ijms-22-04913.nxml--Antigen
Genes (5): SLC2A1, TBC1D1, TBC1D4, HLA-C, SLC2A4
